Paper: PMC9023580
Source: Rummagene, which extracts columns of genes from supplementary tables. Genes are given as human symbols even where the study used another organism, and not in the table's order.

Column: 42003_2022_Article_3301.nxml--Gene
Caption: analysis, we identified one locus, TRPS1 (lead SNP rs7832568, OR = 1.07, P = 2.8**4**)  Lead genome-wide significant SNP for each independent locus identified in the meta-analysis combining GERA and MGB Biobank cohorts (n = 92,240)OR (95% CI)FOXP1SLC45A2HLA-DQA1IRF4TRPS1BNC2TYRHERC2DEF8RALYMMP24
Genes (11): DEF8, TRPS1, HERC2, HLA-DQA1, BNC2, IRF4, SLC45A2, MMP24, TYR, RALY, FOXP1
